Source: Rummagene, which extracts columns of genes from supplementary tables. Genes are given as human symbols even where the study used another organism, and not in the table's order.

Genes (18): HSD17B11, PON3, SLC22A11, CYP27A1, DHRS2, DHRS4, SLC28A2, CYP4F12, CYP3A43, GSTO2, SLC15A2, SULT1A1, PLGLB1, SLC22A6, CYP2D6, UGT2B7, GSTO1, TAP2
Column: 41467_2025_64304_MOESM4_ESM.xlsx-Figure1H-Unnamed_1; 41467_2025_64304_MOESM4_ESM.xlsx-Figure1H-Unnamed_2

Genes (10): SLCO1B1, CYP2C9, UGT1A1, ABCB1, CYP2A6, CYP2D6, CYP3A5, CYP2C19, CYP2B6, CYP3A4
Column: 41467_2025_64304_MOESM4_ESM.xlsx-Figure1K-gene_name

Genes (32): GSTM5, CYP2D7, CYP2E1, CYP3A4, CYP2B6, VDR, GSTA3, CYP2C9, HLA-B, GSTA5, GSTA4, CYP3A5, GSTM4, ABCG2, SLCO1B3, GSTK1, GSTM3, NR1I2, CYP2D6, NAT1, GSTT2, ABCC2, SLCO1B1, CYP2A6, G6PD, CYP2C8, ABCB1, GSTT1, NAT2, GSTM1, GSTM2, CYP2C19
Column: 41467_2025_64304_MOESM4_ESM.xlsx-Figure2D-gene

Paper: PMC12537934
